Paper: PMC6936127 (part 2 of 4)
Source: Rummagene, which extracts columns of genes from supplementary tables. Genes are given as human symbols even where the study used another organism, and not in the table's order.

Column: 13229_2019_306_MOESM3_ESM.xlsx-D_cExN_UC_vs_AP-external_gene_name
Genes (1158): A2ML1 ABCA13 ABCA8 ABCB5 ABCC2 ABCC8 ABCC9 ABCD2 ABCG2 ACCS ACOX2 ACP3 ACSL1 ACTA1 ACTA2 ACTC1 ACTN3 ACTRT3 ADA2 ADAM28 ADAM33 ADAMTS15 ADAMTS16 ADAMTS17 ADAMTS18 ADAMTS19 ADAMTS20 ADAMTS3 ADAMTS4 ADAMTS8 ADAMTS9 ADAMTSL2 ADCYAP1 ADCYAP1R1 ADGRG2 ADGRG6 ADH6 ADM5 ADORA1 ADRA1A ADRB2 AFAP1L2 AGBL1 AGBL4 AGPAT2 AGTR1 AHNAK AK4 AKAP3 ALCAM ALOX15 ALPG ALX1 AMER2 AMHR2 AMOT AMOTL2 AMPD3 ANGPT4 ANKRD18A ANKRD34B ANKRD44 ANKRD65 ANO3 ANO4 ANOS1 ANXA2 AOAH AOX1 AP1S2 APCDD1 APLNR APOBEC3B AQP3 ARHGEF6 ARID3C ARL17B ARMCX2 ARSI ASCL1 ASIC4 ASPG ASS1 ATOH1 ATP10A ATP10B ATP10D ATP2A3 ATP2C2 ATP6AP2 ATP8A1 ATP8B3 AVPR1A AXIN2 B3GNT9 BAIAP3 BARHL1 BARHL2 BATF3 BCL2L11 BEGAIN BEST1 BFSP1 BHLHE40 BICDL1 BICDL2 BIRC3 BLACAT1 BMP4 BMP5 BMP6 BNC1 BNC2 BSX C11orf87 C19orf18 C19orf67 C1QL2 C1QL4 C1QTNF12 C1orf53 C2orf80 C3orf52 C5AR1 C5orf63 C6orf141 C7orf25 C9orf43 CA10 CA2 CA5B CABLES1 CACNA1G CACNG6 CALML6 CALY CAMK2A CASQ2 CAVIN3 CBLN1 CBLN2 CCBE1 CCDC125 CCDC152 CCDC169 CCDC170 CCDC175 CCDC3 CCDC33 CCDC60 CCDC81 CCDC87 CCDC88B CCKBR CCN1 CCN2 CCNB3 CD247 CD36 CD70 CDC42EP3 CDH10 CDH11 CDH15 CDH18 CDH20 CDH22 CDH23 CDH7 CDH9 CDHR1 CDK15 CDKN2D CEACAM21 CEBPA CEBPZOS CEP85L CERCAM CERKL CES1 CFAP210 CFAP45 CFAP47 CFAP58 CFAP96 CHD5 CHI3L1 CHODL CHRD CHRM3 CHRM4 CHRNA10 CHRNA7 CHRNB4 CHST9 CIMAP3 CLCN4 CLDN1 CLDN4 CLEC18A CLEC18B CLEC18C CLEC2L CLIC6 CLMB CLTRN CLVS1 CLXN CNGB1 CNRIP1 CNTN1 CNTN3 CNTN6 CNTNAP2 CNTNAP5 COL11A2 COL13A1 COL14A1 COL15A1 COL17A1 COL1A1 COL1A2 COL23A1 COL24A1 COL3A1 COL5A3 COL6A3 COLEC12 COLGALT2 COMT CORIN CORO2A CP CPA2 CPAMD8 CPE CPM CPNE4 CPT1A CPVL CRABP1 CREB5 CREG2 CRISPLD2 CROT CRTAC1 CRYGN CRYM CSF3R CSKMT CSMD2 CSMD3 CTPS2 CTXND1 CXCL14 CXCL2 CXCL5 CXCL6 CXorf38 CYP1A1 CYP1A2 CYP26B1 CYP26C1 CYP2E1 CYP3A5 CYTL1 DAAM2 DACT1 DBX2 DCAF12L2 DCX DDC DDN DDR2 DDX3Y DEPDC7 DGKK DIAPH2 DIPK1C DISP3 DLEU7 DLK1 DLX2 DLX3 DMBX1 DMRT1 DMRT3 DMRTA1 DMRTA2 DNAH6 DNAH9 DOCK5 DOK3 DOK5 DPF3 DPP6 DPPA4 DPY19L1 DRAM1 DRC1 DRC4 DRD2 DRD4 DSCAM DSP DUSP10 DUSP5 DYNLT5 EBF1 EBF3 ECEL1 ECHDC3 ECT2L EDIL3 EDN1 EDNRA EDNRB EFCC1 EFNA1 EFNB3 EGFLAM EGR1 EGR2 EGR3 EHHADH EIF1AY EIF2S3 EIF4A1 ELF4 EMP3 EN1 EN2 ENC1 ENO2 EOMES EPHA10 EPHA3 EPHA7 EPHA8 EPHB1 ERBB3 ERBB4 ERFE ERRFI1 ESR2 ETS1 ETV4 ETV5 EVA1B F13A1 F8 FABP3 FABP5 FABP7 FAM133A FAM135B FAM163B FAM181B FAM241B FAS FAT4 FBLN1 FBP2 FER1L6 FERD3L FEZF1 FEZF2 FGF11 FGF12 FGF17 FGFR2 FGFR3 FLI1 FLNC FLRT3 FLVCR2 FMN1 FOLH1 FOS FOSB FOSL1 FOSL2 FOXA1 FOXA2 FOXB1 FOXC1 FOXD1 FOXD3 FOXG1 FOXI3 FOXJ1 FREM1 FRMD3 FRMPD2 FRRS1L FRZB FSTL4 FSTL5 FTCD FUT3 FUT6 FUT8 FYB2 FZD10 FZD5 FZD6 FZD7 FZD8 GABRA2 GABRB2 GABRE GAL GALNT18 GALNT3 GALNTL6 GALR2 GAP43 GAREM1 GARIN1A GAS7 GATA2 GATD3 GCK GCNT7 GDF10 GDF6 GDF7 GDPD2 GEMIN8 GFAP GHRH GJA5 GJB7 GLI1 GLI3 GLP1R GLRA2 GLT1D1 GMPR GNAT3 GNRH2 GOLGA6L10 GOLGA8B GPC3 GPC5 GPM6B GPR149 GPR171 GPR18 GPR35 GPR50 GPRIN3 GRHL1 GRIA4 GRID2 GRIK3 GRIK4 GRIN2B GRK5 GRM4 GRP GRPR GSC GSTM1 GTF2H2 GUCA1A GXYLT2 H1-1 H1-6 H2BC3 H3C3 H4C13 HAPLN1 HAS2 HAS3 HBEGF HES2 HES5 HES7 HGF HHIP HLA-B HLA-C HLA-DOA HLA-DRB1 HLA-F HLA-G HOPX HPCAL4 HRH3 HS3ST1 HS3ST4 HS6ST1 HS6ST2 HSPA6 HSPB8 HTR1D HUNK IAH1 ICAM5 ID1 ID3 IFI16 IFIT1 IFITM2 IFITM3 IGDCC3 IGF2 IGFBP2 IGFBP3 IGFBPL1 IL11 IL12RB2 IL6R INHBB INHBE INPP5D INSM1 INSYN2A IPCEF1 IQCN IRAK1 IRAK3 IRAK4 IRF8 IRS4 IRX1 IRX3 IRX5 ISG15 ISL1 ISLR2 ITGA4 ITGA8 ITGA9 ITM2A ITPKB JAKMIP3 JPH2 KCNC1 KCNC2 KCND2 KCNF1 KCNH6 KCNJ13 KCNJ3 KCNJ6 KCNJ9 KCNK1 KCNK12 KCNK3 KCNK6 KCNMA1 KCNMB1 KCNS1 KDM5D KEL KIAA1755 KIF12 KIRREL3 KIZ KLF4 KLHDC7A KLHL1 KLHL4 KLLN KREMEN1 KRT7 L1CAM LAMA4 LAMP5 LANCL3 LBH LCT LDLRAD2 LEF1 LEKR1 LGI2 LGR4 LHFPL1 LHFPL4 LHX2 LIF LIN7A LIPA LMO1 LMO7 LMX1A LMX1B LOC102724594 LRCH2 LRCOL1 LRFN2 LRFN5 LRP1B LRP2 LRRC10B LRRC34 LRRC66 LRRC7 LRRC74B LRRK1 LRRK2 LRRTM1 LTBP2 LURAP1L LUZP2 LY6H LYN LYPD1 MAB21L2 MAFA MAMLD1 MAOA MAP1LC3C MAP3K21 MAPK12 MBOAT1 MCC MDGA1 MDGA2 ME1 MECOM MEIOSIN METTL24 METTL27 MGST1 MICA MITF MMP14 MMP25 MMRN2 MNX1 MPPED1 MPZ MRPL35 MSX1 MSX2 MT1X MTMR8 MTSS1 MUC19 MUC3A MVP MYC MYH14 MYL4 MYLK2 MYLK3 MYO16 MYO3A MYO3B MYT1 MYT1L MZT2B NAAA NALCN NAP1L3 NAV1 NBL1 NDST4 NEK6 NELL1 NETO1 NEUROD4 NEUROG1 NEUROG2 NFIA NGEF NGFR NHLH1 NHLH2 NHS NHSL1 NIPAL4 NKD1 NKX2-2 NKX2-4 NKX2-8 NKX6-1 NKX6-2 NLGN4Y NNAT NODAL NOG NOL3 NOTUM NPIPA5 NPIPB2 NPPC NPR3 NPY2R NQO2 NR3C2 NRG2 NRN1 NRROS NRSN1 NRXN3 NTN1 NTN4 NTNG1 NTRK1 NTRK2 NTRK3 NUTM2D NXPH2 NXPH4 OFD1 OGDHL OLFM3 OLIG1 OLIG2 OLIG3 OMG ONECUT2 OPCML OPTN OR2H2 OSR2 OVCH1 P2RX2 P2RY14 P4HA1 P4HA2 PACRG PAPLN PAX2 PAX3 PAX5 PAX7 PAX8 PBX3 PCDH11Y PCDH15 PCDH19 PCDH8 PCDH9 PCDHA1 PCDHA2 PCDHA3 PCDHA6 PCDHA7 PCDHAC2 PCDHB8 PCDHGA1 PCDHGB1 PCP4 PCSK2 PCYT1B PDE12 PDE1A PDE1C PDE2A PDE5A PDGFRL PDK1 PDLIM3 PDPN PDZRN4 PGM5 PHACTR2 PILRA PILRB PIR PITX2 PIWIL2 PKIB PKNOX2 PLA2G4A PLA2G4B PLCXD3 PLD5 PLEKHA5 PLEKHB1 PLEKHD1 PLK5 PLP2 PLPP2 PLPPR5 PLS3 PLSCR4 PMAIP1 PMEPA1 PMP2 PNPLA4 POLR2F POLR2J3 POLR3G PON1 POTEE POTEF POU3F4 POU4F1 POU5F2 PPFIA2 PPFIA4 PPM1J PPM1K PPP1R14C PPP1R17 PPP1R3C PPP2R2B PPP3CC PRCP PRDM1 PRDM16 PRDX4 PREX1 PRND PRODH PROK2 PROKR1 PROS1 PRPH PRR22 PRRG2 PRRT4 PRRX1 PRSS35 PRSS56 PSD PSMB8 PTCHD4 PTGFR PTGIS PTGR1 PTPRN2 PTPRT PTPRZ1 PWP2 PWWP2B PXDC1 QNG1 QPCT RAB27A RAB7B RAB9A RALYL RAPGEF4 RARG RARRES2 RASD2 RASGEF1A RASGEF1B RASL11A RASSF9 RAX RBBP7 RBFOX1 RBM11 RBM47 RBMS3 RBP1 RBP7 RD3 RDH5 REEP1 REPS2 RET REV3L RFTN1 RFX4 RGL3 RGPD8 RGS4 RGS7 RGS8 RGS9 RGS9BP RHBDL2 RHOBTB3 RHOD RIMBP2 RIMKLA RIPK4 RIPPLY3 RLBP1 RORB RPRML RPS4Y1 RRAD RSPO2 RTL1 RTN4RL1 RXRG S100A10 S100A11 S100A6 S1PR3 SAMD11 SAMD3 SAMD5 SAPCD1 SAXO4 SCG2 SCN2A SCN4A SCN4B SCRT1 SCUBE1 SEC14L4 SEC14L6 SEMA3C SEMA3D SEMA3E SERTM1 SERTM2 SETD9 SFN SFRP2 SGK1 SH3GL2 SH3RF3 SHB SHC1 SHH SHISA3 SHISA6 SHISA9 SHISAL2B SHOX2 SIAH3 SIGIRR SIGLEC16 SIM1 SIM2 SIX1 SIX3 SLC11A1 SLC15A4 SLC16A3 SLC17A9 SLC22A11 SLC24A4 SLC25A43 SLC27A3 SLC2A14 SLC30A10 SLC30A8 SLC35A1 SLC35F3 SLC35G6 SLC38A5 SLC39A8 SLC44A5 SLC47A1 SLC4A11 SLC66A3 SLC6A15 SLC7A11 SLC7A14 SLC9A9 SLCO4C1 SLIT3 SLITRK2 SLITRK3 SMAD9 SMN2 SMOC1 SNAI1 SNCA SNCB SNCG SNTG1 SOCS1 SOCS3 SORBS2 SOWAHB SOX1 SOX21 SP5 SP6 SP9 SPAG1 SPDEF SPOCK2 SPON1 SPRED3 SPRY1 SPRY2 SPTLC3 SPX SRRM4 SRY SSPN SSTR2 ST3GAL1 ST6GAL2 ST6GALNAC5 STAC STARD8 STC2 STOX1 STRA6 SULT1A2 SULT1C2 SV2C SVIL SYAP1 SYBU SYNE2 SYNPO SYT10 SYT2 SYT4 SYT7 SYTL2 SYTL5 TAC1 TAC3 TAFA4 TAFA5 TAGLN3 TAL2 TAS2R13 TAS2R50 TBC1D2 TBC1D26 TBC1D9 TBL1Y TBR1 TCEAL1 TCEANC TCERG1L TENM4 TENT5A TENT5C TES TFAP2B TFAP2C TGFA TH THBD THBS2 THNSL2 THSD7B TLE2 TLL1 TLR2 TMC5 TMEM121 TMEM130 TMEM132C TMEM132D TMEM158 TMEM191B TMEM191C TMEM229A TMEM37 TMEM38B TMEM45A TMEM50B TMEM63C TMEM71 TMEM74 TMEM95 TMSB4X TMSB4Y TMTC2 TNFRSF11B TNFRSF14 TNFRSF19 TNIK TNNI3 TNR TNS3 TOGARAM2 TPM1 TPM2 TRABD2B TRAPPC2 TRARG1 TRIM55 TRIM67 TRIM69 TRIM73 TRMT9B TRPC4 TSHR TSHZ3 TSPAN18 TSPAN32 TTC29 TTC34 TTC6 TTLL9 TTR TTYH2 TUSC1 TXLNG TXNIP U2AF1 UNC5A UNC5C UQCRFS1 USP43 USP44 USP9Y UTY VAMP5 VAMP8 VAV3 VEPH1 VIT VLDLR VRTN VSTM2A VSTM2L VTN VWA5B1 VWC2 VWDE WASHC1 WDR49 WDR72 WNT1 WNT10B WNT11 WNT2B WNT3A WNT4 WNT5A WNT5B WNT7B WNT8B WNT9A WSCD2 XYLT1 ZBTB7C ZFY ZIC1 ZIC3 ZIC4 ZMYND12 ZNF124 ZNF135 ZNF283 ZNF300 ZNF385D ZNF439 ZNF471 ZNF525 ZNF558 ZNF559-ZNF177 ZNF560 ZNF572 ZNF575 ZNF594 ZNF667 ZNF69 ZNF717 ZNF736 ZNF835 ZNG1E ZRSR2 ZSCAN1 ZYG11A

Column: 13229_2019_306_MOESM3_ESM.xlsx-E_cExN_UC_vs_IS-external_gene_name
Genes (747): A4GALT ABCA12 ABCB5 ABCC2 ABCC8 ACCS ACP3 ACSL1 ACTA1 ACTC1 ACTN3 ADAM28 ADAM33 ADAMTS17 ADAMTS20 ADAMTS4 ADCYAP1 ADGRA1 ADGRG2 ADGRG6 ADORA2B AGBL4 AGPAT2 AHNAK AHNAK2 AK4 AKAP6 AKR1C1 ALCAM ALDH1A3 ALOX15 ALOX5 AMER2 AMHR2 ANKFN1 ANKRD1 ANKRD24 ANKRD35 ANO4 ANOS1 ANXA1 ANXA2 APOBEC3B ARHGAP29 ARL17B ARSI ASCL1 ASIC4 ASS1 ASTE1 ATCAY ATOH1 ATP10B ATP23 ATP2C2 ATP6AP2 ATP8A1 AVPR1A AXIN2 B3GALNT1 BACE2 BARX1 BEST1 BHLHE22 BHLHE40 BICDL1 BIK BMP4 BMP5 BMP6 BNC2 C14orf132 C1QTNF12 C5orf63 C7orf25 C9orf43 CA10 CA2 CA5B CABP7 CACNA1F CACNA2D1 CACNG6 CALN1 CAMK2A CAPG CAPN12 CAV2 CAVIN1 CBLN1 CBLN2 CBS CCBE1 CCDC152 CCDC169 CCDC3 CCDC60 CCDC87 CCDC88B CCKBR CCNA1 CD101 CD247 CD36 CD70 CDH1 CDH11 CDH15 CDH20 CDH22 CDH26 CDH7 CDH9 CDK15 CDK5R2 CDKN2D CERKL CFAP144 CFAP20DC CFAP96 CHGA CHRD CHRM3 CHRNA3 CHRNA4 CHRNB4 CKM CLCN4 CLDN5 CLDN6 CLEC18A CLEC18C CLIC6 CLSTN2 CLTRN CNGA3 CNMD CNTN1 CNTN2 CNTN3 CNTN6 COBL COL13A1 COL1A1 COL1A2 COL20A1 COL22A1 COL23A1 COL3A1 COL5A3 COL6A2 COL6A3 COL8A1 COLEC12 CORO2A CP CPA2 CPLX1 CPLX2 CPM CPNE4 CPQ CRABP1 CRYM CSF3R CSMD3 CTSO CTSZ CXCL5 CXorf38 CYP1A2 CYP2E1 CYP4V2 CYTL1 DACT1 DACT2 DDN DDX3Y DGKK DHH DIRAS2 DISP3 DLL3 DMBX1 DMRTA2 DNAH11 DNAH6 DNAH9 DNER DOCK5 DOK5 DPF3 DPP6 DRAM1 DRC1 DRC3 DRD2 DRD4 DUSP26 DYNLT3 EBF2 EBF3 ECEL1 ECHDC3 EDIL3 EDN1 EDNRA EEF1A2 EGR1 EGR2 EIF1AY ELAVL3 ELAVL4 ELFN2 EMP3 ENTREP1 EPCAM EPHA10 EPHA8 ERBB3 ERFE ETS1 EYA2 FABP3 FAIM2 FAM133A FAM135B FAM163B FAM86B1 FAT4 FBXO2 FCGBP FER1L6 FERD3L FGF11 FHIP1A FLI1 FLNC FLT4 FMN1 FOLH1 FOSL2 FOXD3 FOXG1 FRMD3 FRRS1L FUT1 FYB2 FZD10 GABRA2 GABRA5 GABRB2 GAL GALNT18 GAP43 GARIN1A GAS7 GATA2 GATD3 GCK GDF6 GDF7 GEMIN8 GHRH GLP1R GLT1D1 GNG13 GNG8 GNRH2 GPA33 GPC3 GPC4 GPC5 GPR176 GPR35 GREM2 GRID2 GRIK4 GRIN2B GRK1 GRM4 GRP GSTM1 GUCA1A GUCY1B1 H1-1 H1-6 H2BC3 H3C3 HAPLN1 HAS2 HCN2 HDC HENMT1 HES7 HGF HLA-C HLA-DQB1 HLA-DRB1 HLA-F HLA-G HS3ST1 HS3ST4 HS6ST2 HSPA6 HSPB8 IAH1 ICAM1 ICAM5 ID1 IFIT1 IGF2 IL11 IL6R INHBB INSM1 INSM2 IQCN IRAK1 IRAK3 ISG15 ISL1 ITGA2 ITGA4 ITGA8 JAM2 KANK4 KCNC1 KCND2 KCNH6 KCNJ13 KCNJ6 KCNJ9 KCNK1 KCNK12 KCNK3 KCNK5 KCNK6 KCNMB1 KDM5D KDR KHDRBS2 KIAA1755 KIF12 KIRREL3 KLHL1 KLHL4 KRT19 KRT8 L1CAM L1TD1 LAMA4 LAMP5 LCT LDB3 LGALS1 LGI2 LHFPL1 LHFPL4 LHX2 LIAT1 LIFR LMO7 LMX1A LMX1B LRAT LRCH2 LRP1B LRRC34 LRRC61 LRRIQ3 LRRK1 LRRK2 LY6H LYN LYPD1 LZTS1 MAB21L1 MAB21L2 MAL MAMLD1 MAP1LC3C MBOAT1 ME1 MECOM MEI4 MEOX1 METTL24 MFNG MGAM MGAM2 MGLL MICA MITF MMP14 MPP1 MPZ MRI1 MSX1 MSX2 MTTP MTUS1 MUC3A MYB MYC MYH14 MYL4 MYLK3 MYO16 MYT1 NALCN NAV1 NCAM2 NCKAP1L NDRG1 NEB NEFL NEFM NEK11 NELL1 NEUROD1 NEUROD4 NEUROG1 NFIA NHLH1 NHLH2 NHSL1 NKD1 NLGN4Y NLRP2 NMNAT2 NMRK2 NNAT NODAL NOG NOL3 NOSTRIN NOTUM NPIPA5 NPPB NPR3 NPY2R NRG2 NRN1 NRP2 NRSN1 NSG2 NSMCE1 NTN5 NTRK1 NTS NUTM2D NXPH2 NXPH4 OAS3 OCA2 OGDHL OLFM1 OLIG3 ONECUT2 OPRD1 OPTN OSR2 OTOGL OVCH1 P2RX3 P2RX6 P2RY14 P4HA2 PABPC5 PACRG PAMR1 PAPLN PAX3 PAX7 PCDH11Y PCDH19 PCDH9 PCDHA1 PCDHA13 PCDHA4 PCDHA5 PCDHA6 PCDHB5 PCDHGA1 PCDHGA3 PCP4L1 PCYT1B PDE2A PDGFRL PDK4 PDLIM3 PDLIM4 PDZRN4 PFKP PID1 PILRA PILRB PKIB PLCXD3 PLEKHD1 PLK5 PLP2 PLPP2 PNPLA4 PNPO POLR2F POLR2J3 POMZP3 POTEF POU4F1 POU5F2 PPFIA4 PPP1R17 PRDM1 PRDM16 PRKCG PRNP PRPH PRR22 PRR4 PRSS37 PRSS56 PTCHD4 PTGR1 PTH1R PTPRH PTPRN PTPRT PWP2 QNG1 RAB27A RAB7B RAB9A RARG RARRES2 RASAL1 RASGEF1A RASSF9 RAX RBFOX1 RBMS3 RBP1 RCAN3 RD3 RELN REPS2 REV3L RGMA RGPD2 RGPD8 RGS16 RGS7 RHCE RHOBTB3 RIMBP2 RIPK4 RIPPLY3 RNF225 RPRML RPS4Y1 RTF2 RTL1 RXRG S100A10 S100A11 S100A6 S1PR3 SAMD11 SCG2 SCG5 SCN1A SCN3A SCN4B SCNN1A SCRT2 SCUBE1 SEC14L4 SEC14L6 SECTM1 SEMA3C SEMA3D SERPINB9 SERPINE1 SERTM2 SETD9 SFRP2 SGCD SGK2 SHISA6 SHISA9 SIAH3 SIX1 SIX3 SLC15A4 SLC16A3 SLC17A7 SLC24A4 SLC25A43 SLC28A2 SLC30A10 SLC30A8 SLC32A1 SLC35F3 SLC38A5 SLC44A5 SLC67A1 SLC6A17 SLC7A14 SLC9B1 SLCO4C1 SLITRK2 SLITRK3 SMAD9 SMN2 SMOC2 SNCG SOHLH2 SOX1 SOX14 SP6 SPARCL1 SPDEF SPINK5 SPINT1 SPINT2 SPNS2 SPOCK2 SPON2 SPRY1 SPTLC3 SRRM4 SRY SST SSTR2 SSTR3 ST18 ST3GAL1 STC2 STK39 STMN2 STMN4 SV2B SVOP SYBU SYNDIG1L SYT10 SYT2 SYT6 SYT7 SYTL2 TAC1 TAFA4 TAFA5 TAGLN TAGLN2 TAGLN3 TAS2R13 TBC1D26 TBL1Y TBR1 TBX15 TCEANC TCERG1L TENT5B TERT TES TEX26 TFAP2B TFAP2C TFCP2L1 TH THBD THBS2 THEM6 THNSL2 THSD7A TIE1 TLCD3B TLR2 TLR4 TMEM130 TMEM132C TMEM132D TMEM176A TMEM176B TMEM200B TMEM229A TMEM63C TMEM71 TMSB4X TMSB4Y TNFRSF11B TNFRSF19 TNIK TNNI3 TNNT1 TPH1 TPPP3 TRAPPC2 TRIM66 TRMT9B TSHR TSHZ3 TTR TUSC1 U2AF1 UAP1L1 UNC5D USP44 USP9Y UTY VAMP5 VAMP8 VIT VLDLR VSTM2B VSTM2L VWC2 VWDE WASHC1 WNT1 WNT10B WNT11 WNT3A WNT7B WNT8B WNT9A WSCD2 XYLT1 ZC3HAV1L ZCCHC12 ZFY ZMYND12 ZNF132 ZNF229 ZNF385D ZNF439 ZNF471 ZNF536 ZNF558 ZNF560 ZNF667 ZNF69 ZNF736 ZNF835 ZSCAN1

Column: 13229_2019_306_MOESM3_ESM.xlsx-F_cExN_UC_vs_UM-external_gene_name
Genes (982): A4GALT ABCA12 ABCA13 ABCA8 ABCB5 ABCC2 ABCC6 ABCC8 ABCC9 ABCG2 ABCG4 ACRV1 ACSL1 ACTA2 ACTN3 ADAM12 ADAM28 ADAM33 ADAMTS14 ADAMTS15 ADAMTS16 ADAMTS17 ADAMTS19 ADAMTS20 ADAMTS4 ADAMTS5 ADAMTS9 ADAMTSL2 ADCY8 ADCYAP1 ADCYAP1R1 ADGRG2 ADGRG6 ADGRL4 ADORA1 ADORA2B ADRA1A ADRA2A ADRB2 AEN AGBL1 AGBL4 AGMO AGPAT2 AHNAK AK4 AK5 AKR1C1 ALCAM ALG1L2 ALOX15 ALPG ALS2CL ALX1 AMDHD1 AMER2 AMHR2 AMPD3 ANK1 ANKRD34B ANKRD44 ANO3 ANO4 ANOS1 ANPEP ANXA2 AOAH AP1S2 APCDD1 APLNR APOBEC3B AQP3 ARC ARHGAP22 ARHGAP25 ARHGAP8 ARL17B ARMCX2 ARSD ARSI ASCL1 ASIC4 ASS1 ATOH1 ATP10B ATP2A3 ATP8B3 AVPR1A AXIN2 BARX1 BCAN BCHE BEST1 BFSP1 BHLHE22 BHLHE40 BICDL1 BICDL2 BLACAT1 BMP2 BMP4 BMP5 BMP6 BNC2 BSX BTN3A2 C19orf18 C19orf67 C1QL2 C1QTNF12 C1orf53 C5AR1 C6orf132 C6orf141 C7orf25 CA10 CA2 CA5B CACNA1G CACNG4 CACNG6 CAMK2A CAPN12 CASQ1 CBLN1 CBLN2 CCBE1 CCDC152 CCDC163 CCDC169 CCDC175 CCDC3 CCDC88B CCN1 CCN2 CD247 CD55 CD70 CDH10 CDH11 CDH15 CDH18 CDH20 CDH7 CDH9 CDHR1 CDKN1A CDKN2B CDYL2 CEACAM21 CEBPD CEMIP2 CERCAM CERKL CES1 CFAP100 CFAP144 CFAP45 CHCHD2 CHGA CHI3L1 CHL1 CHODL CHRD CHRM3 CHRNA3 CHRNA7 CHRNB4 CHST15 CHST9 CHSY3 CLCN4 CLDN1 CLDN18 CLDN5 CLEC19A CLSTN2 CLTRN CLVS1 CMTM5 CNGA3 CNRIP1 CNTN1 CNTN2 CNTN3 CNTN4 CNTN6 COL11A2 COL13A1 COL14A1 COL17A1 COL1A2 COL20A1 COL23A1 COL3A1 COL5A3 COL6A1 COL6A2 COLEC12 COLGALT2 CORO2A CP CPLX1 CPNE4 CRELD1 CRISPLD2 CRTAC1 CRYM CRYZ CSF3R CSKMT CSMD2 CSMD3 CTSF CTSZ CTXND1 CXCL14 CXCL2 CXCL5 CXCL6 CXorf38 CYP1A1 CYP1A2 CYP26C1 CYTL1 DACT1 DCC DCLK2 DCT DCX DDAH1 DDC DDN DDX3Y DDX60L DISP3 DLL3 DLX2 DMBX1 DMRT3 DMRTA1 DMRTA2 DMTN DNAH2 DNAH9 DNER DOCK5 DOK5 DPF3 DPP4 DPP6 DPPA4 DPY19L1 DRAM1 DRC1 DRD2 DRD4 DSP DUSP5 DUSP8 DYNLRB2 EBF1 EBF3 ECEL1 ECHDC3 EDIL3 EDNRA EDNRB EEF1A2 EFCC1 EFEMP1 EFNA1 EFNB3 EGF EGFLAM EGR1 EGR2 EGR3 EGR4 EHHADH ELAVL2 ELAVL3 ELFN2 EMP1 EMP3 EN1 EN2 ENC1 EOMES EPB41L3 EPB41L4A EPHA10 EPHA8 ERBB3 ERMN ESPNL ETS1 ETV5 EXO1 EYA2 EYA4 FABP5 FABP7 FAIM2 FAM111B FAM114A1 FAM131C FAM133A FAM181B FAS FAT4 FBXO2 FER1L6 FERD3L FEZF1 FEZF2 FGF11 FGF17 FHIP1A FMN1 FOLH1 FOS FOSB FOSL1 FOSL2 FOXD2 FOXD3 FOXE1 FOXE3 FOXG1 FOXI3 FOXJ1 FOXL1 FREM1 FRMD3 FRMPD2 FSTL4 FSTL5 FTCD FUT6 FYB2 FZD10 FZD5 FZD6 FZD7 GABRA2 GABRA5 GABRB2 GABRE GALNT18 GALNT3 GALNT9 GALNTL6 GAP43 GAREM1 GATA2 GCK GDF10 GDF6 GDF7 GDPD5 GEMIN8 GFRA2 GFRA3 GHRH GJA5 GLP1R GLRA2 GLT1D1 GNAT3 GPC3 GPC4 GPC5 GPR149 GPR17 GPR18 GPR35 GPR50 GPRIN2 GPRIN3 GREM1 GRIA4 GRID2 GRIK1 GRIK4 GRM4 GRP GSTM1 GTF2H2 GUCA1A GXYLT2 H1-6 H4C13 HAS2 HDC HELT HES2 HES7 HGF HLA-DMB HLA-DPA1 HLA-DRB1 HLA-F HLA-G HNMT HRH3 HS6ST2 HSD11B2 HSD17B11 HSD17B2 HSF4 HSPA6 HTR2C HUNK ID1 ID2 ID3 IFITM10 IGF2 IGFBP3 IGFBPL1 IGSF21 IL1A INHBB INKA1 INPP4B INPP5D INSM1 IPCEF1 IRAK3 IRS4 IRX1 IRX2 IRX3 IRX5 ISG15 ISG20 ISL1 ISLR2 ITGA4 ITGA8 ITGB3 ITIH3 ITM2A ITPKB JAM2 JUNB KANK4 KBTBD8 KCNA2 KCNC2 KCND2 KCNH6 KCNH8 KCNJ13 KCNJ3 KCNJ6 KCNK12 KCNK3 KCNMB1 KDM5D KIAA1755 KIF12 KIRREL3 KLC3 KLHDC7A KLHL1 KLHL35 KLHL4 KLLN KREMEN1 KRT7 L1CAM L1TD1 LACC1 LAMA4 LAMP5 LCN9 LDB3 LGALS1 LGI2 LGR4 LHX2 LHX9 LIF LIM2 LIMCH1 LIN7A LIX1 LMAN1 LMF1 LMO1 LMO7 LMX1A LMX1B LOC102724594 LPL LRCH2 LRCOL1 LRP1B LRRC10B LRRC25 LRRC34 LRRC61 LRRC7 LRRK1 LRRK2 LRRN2 LRRTM1 LUZP2 LY6G6C LY6H LYPD1 LZTS1 MAB21L1 MAB21L2 MAMLD1 MAOA MAP1LC3C MAP3K15 MBOAT1 MBP MCTS2 MDGA1 MECOM MED18 MEGF10 MEIOB MEOX1 METTL24 MFAP5 MFNG MGLL MGMT MIP MITF MMEL1 MMP14 MMP7 MMP9 MNX1 MPP1 MPPED1 MPZ MSX1 MSX2 MTSS1 MTTP MTUS1 MUC19 MYB MYC MYLK3 MYO16 MYO3A MYOM2 MYT1L NAAA NALCN NCAM2 NDST3 NEUROD1 NEUROD4 NEUROG1 NFIA NHLH1 NHLH2 NHS NHSL1 NIPAL4 NKD1 NKX3-1 NKX6-1 NLGN4Y NMNAT2 NNAT NOG NOL3 NOTUM NPIPA5 NPIPB2 NPM2 NPPC NPR3 NPY2R NR3C2 NRG2 NRN1 NRROS NRSN1 NSG2 NTF4 NTRK1 NTRK2 NTS NXPH2 NXPH4 OCA2 OFD1 OGDHL OLFM1 OLIG3 ONECUT2 OPRD1 OPTN OSR2 OTOF OTOG OTP P2RX2 P2RX7 P4HA2 PADI2 PALM3 PAX2 PAX3 PAX5 PAX7 PAX8 PCDH11Y PCDH19 PCDH8 PCDH9 PCDHA1 PCDHA2 PCDHA4 PCDHA6 PCDHA7 PCDHAC2 PCDHB15 PCDHGA1 PCDHGA3 PCDHGA4 PCDHGA6 PCDHGB1 PCSK1N PCYT1B PDE1A PDE1C PDE2A PDE5A PDGFRA PDLIM1 PDLIM4 PDYN PDZRN4 PGM5 PHACTR2 PHACTR3 PHLDA3 PI15 PIEZO2 PILRA PILRB PIR PITPNC1 PLA2G4A PLA2G4B PLCB1 PLCXD3 PLEKHD1 PLK5 PLP2 PLSCR4 PMAIP1 PMEPA1 PMP2 PODN POLR2F POLR2J3 POMC POTEE POTEF POU2AF3 POU4F1 POU5F2 PPFIA4 PPP1R14A PPP1R14C PPP1R17 PRCP PRDM1 PRDX4 PRELP PRKCG PROK2 PRPH PRPH2 PRRG2 PRRT4 PRSS33 PRSS56 PTCHD1 PTCHD4 PTH1R PTPRN2 PTPRT PWWP2B QNG1 QPCT RAB27A RAB7B RARG RARRES2 RASA4 RASD2 RASGEF1A RASSF9 RAX RBFOX1 RBM11 RBM43 RBMS3 RCAN3 RD3 REEP1 RELN REPS2 REV3L RFX4 RGN RGPD8 RGS4 RGS7 RGS8 RGS9BP RHCE RIMBP2 RIMBP3 RIPK4 RIPPLY3 RLBP1 RNASEL RPRML RPS4Y1 RSPO1 RSPO2 RTL1 RTN4R RTN4RL1 RTN4RL2 RUNX1T1 RXRG S100A1 S1PR3 SAMD11 SAMD5 SAPCD1 SCG2 SCG3 SCN3A SCN4B SCUBE1 SECTM1 SEMA3C SEMA3D SERTM2 SEZ6L SFN SFRP2 SFXN3 SGCD SGK1 SGMS2 SH3GL2 SH3RF3 SHISA6 SHISA9 SIAH3 SIGIRR SIM2 SIX1 SIX3 SLC15A4 SLC22A11 SLC22A3 SLC22A5 SLC24A4 SLC25A21 SLC28A2 SLC30A10 SLC30A3 SLC30A8 SLC35F3 SLC35G6 SLC38A5 SLC39A8 SLC43A3 SLC47A1 SLC4A11 SLC6A4 SLC7A9 SLCO4C1 SLIT1 SLIT3 SLITRK3 SMAD9 SMN2 SMPD3 SNCA SNCB SNCG SNPH SNTG1 SNX22 SOCS3 SOX1 SOX21 SP5 SP6 SP9 SPAG1 SPATA18 SPDEF SPINK5 SPNS2 SPOCK2 SPP1 SPRY1 SPSB3 SPTLC3 SRRM4 SRY SST SSTR2 ST6GAL2 ST6GALNAC5 STARD8 STMN2 STMN4 STUM SULT1C2 SUSD2 SV2C SVOP SYNE3 SYT10 SYT2 SYT4 SYT7 SYTL2 TAC1 TAFA4 TAFA5 TAGLN3 TAL2 TAP2 TAS2R13 TBC1D2 TBC1D26 TBL1Y TBR1 TCEAL3 TCEANC TCERG1L TEKT1 TENM4 TEX26 TFAP2B TFAP2C TFCP2L1 TH THBD THBS1 THBS2 THRB TLL1 TLR4 TLR5 TMC5 TMC6 TMEM119 TMEM121 TMEM130 TMEM132C TMEM132D TMEM191B TMEM196 TMEM225B TMEM63C TMEM71 TMSB4Y TMTC2 TNFRSF12A TNFRSF19 TNFSF15 TNIK TNNT1 TNR TNS3 TOGARAM2 TPM1 TPPP3 TRABD2B TRAPPC2 TRARG1 TRH TRHDE TRIL TRIM22 TRIM55 TRIM6 TRIM67 TRIM73 TRMT9B TRPM4 TSACC TSHR TSPYL5 TSSK6 TTLL9 TTR TUSC1 TYW3 U2AF1 UNC13C UNC5C UNC5D UQCRFS1 USHBP1 USP18 USP44 USP9Y UTY VAMP5 VAMP8 VCAM1 VEGFC VIT VSNL1 VSTM2B VSTM2L VSX2 VWA3A VWA5B1 VWC2 VWDE WASHC1 WDR49 WNT1 WNT10B WNT11 WNT2B WNT3A WNT4 WNT7A WNT7B WNT8B WNT9A WSCD2 XYLT1 ZBTB7C ZFP3 ZFP36L2 ZFY ZIC1 ZIC4 ZMAT3 ZNF132 ZNF135 ZNF208 ZNF257 ZNF280A ZNF283 ZNF385D ZNF439 ZNF467 ZNF471 ZNF502 ZNF528 ZNF558 ZNF559 ZNF559-ZNF177 ZNF560 ZNF578 ZNF667 ZNF69 ZNF736 ZNF835 ZRSR2 ZSCAN1 ZYG11A

Column: 13229_2019_306_MOESM3_ESM.xlsx-G_cExN_AP_vs_IS-external_gene_name
Genes (342): A4GALT ABCA13 ABCC9 ABTB3 ADA2 ADAMTS18 ADAMTS19 ADAMTS3 ADCYAP1R1 ADORA1 ADORA2B ADRB1 AGTR1 ALOX5 ALPG AMOT ANKRD34B APCDD1 ARHGAP29 ASCL1 ASPG BARHL1 BARHL2 BDKRB2 BFSP1 BICDL2 BMP3 BSX C11orf87 C1QL2 C2orf80 C6orf141 CABP7 CASQ2 CAVIN1 CAVIN3 CBS CCDC125 CCDC170 CDH1 CDH11 CDH18 CDH20 CDH7 CDHR1 CEACAM21 CEBPZOS CERCAM CES1 CFAP144 CFAP47 CHD5 CHI3L1 CLDN4 CLEC18C CNGA3 CNGB1 CNTN3 COL14A1 COL22A1 COMT CORIN CREG2 CRLF1 CSMD2 CXCL2 CYP26B1 CYP2D6 DBX1 DDN DDX3Y DIPK1C DIRAS3 DLEU7 DLGAP2 DLX2 DMBX1 DNAH9 DNER DRC1 DRC4 DRD2 DSP DYNC1I1 EFNA1 EGFLAM EIF1AY ELF4 EN1 EOMES EPHB1 ERBB4 F13A1 FAM181B FBLN1 FBP2 FERMT1 FEZF1 FGF17 FLRT3 FOLH1 FOSL2 FOXA1 FOXB1 FREM1 FSTL5 FUT1 FZD10 FZD5 GABRA2 GABRA3 GABRG2 GCNT7 GFRA3 GJA3 GJA5 GLI1 GLT1D1 GMPR GNAT3 GOLGA6L10 GPR149 GRIA2 GRIA4 GRID2 GSC GTF2H2 H4C16 H4C6 HELT HES2 HLA-DQB1 HLA-DRB1 HOPX HPCAL4 HPSE2 HS3ST4 HTR1D ID3 IFIT1 IFITM3 IGDCC3 IGFBP3 INHBB INSM2 IRF8 IRX1 IRX3 IRX5 KCNC2 KCNE5 KCNF1 KCNJ3 KDM5D KDR KHDRBS2 KLHL4 KRT18 KRT19 KRT8 L1TD1 LAMP5 LHX2 LIAT1 LMO1 LMX1A LMX1B LOC102724594 LRCOL1 LRFN2 LRG1 LRRC61 LYPD1 MAB21L2 MAL MBNL3 MEI4 MGAM MGAM2 MGST1 MICA MNX1 MPPED1 MSH4 MYH14 MYO3B NBL1 NBPF20 NCKAP5 NEFM NELL1 NGEF NHLH1 NKX2-2 NKX2-4 NKX6-1 NKX6-2 NLGN4Y NLRP2 NPIPB2 NPPB NPY2R NRG2 NTN1 NTNG1 NTRK2 NXPH4 OCA2 OLFM3 OLIG1 OLIG2 P2RX3 PADI2 PAX3 PAX5 PAX8 PCDH11Y PCDH8 PCDHA13 PCDHA7 PCDHAC2 PCDHB5 PCSK2 PDE1C PGM5 PKIB PLEKHD1 PLP1 PMEL PMP2 PNPLA3 PNPO POMZP3 POTEE POU3F4 PPP1R17 PREX1 PROCR PROK2 PRRT4 PRRX1 PSD PTCHD1 PTPRN2 PTX3 PWP2 QPCT RALYL RASGEF1B RBFOX1 RBP7 RFTN1 RFX4 RGPD2 RGS16 RGS4 RGS9BP RIMBP2 RORB RPRML RPS4Y1 RSPO2 SAMD3 SCG5 SCN2A SCUBE1 SEZ6L SHH SHISA2 SHISA3 SHISAL2B SIAH3 SIGLEC16 SIM2 SLC15A4 SLC39A8 SLC4A4 SLITRK2 SNAI2 SNTG1 SOHLH2 SP5 SP9 SPHKAP SPRY1 SRY ST18 ST6GALNAC5 STAC SV2C SYNDIG1L SYP SYT4 TAC3 TAL2 TBL1Y TBR1 TBX15 TCERG1L TFAP2C TGFA TLE2 TLL1 TMC5 TMEM132D TMEM151A TMEM92 TMSB4Y TNFRSF10D TNNI1 TNNT1 TNR TOGARAM2 TSHZ2 TTC29 UNCX UQCRFS1 USP43 USP9Y UTY VIT VRTN VSTM2A VWA5B1 WNT1 WNT10B WNT3A WNT4 WNT5A ZDHHC22 ZFPM2 ZFY ZIC3 ZNF229 ZNF300 ZNF385D ZNF439 ZNF536 ZNF560 ZNF572 ZNF835 ZNG1E

Column: 13229_2019_306_MOESM3_ESM.xlsx-H_cIN_AP_vs_UM-Gene_Symbol
Genes (490): A2M ACCS ACOXL ACSL1 ACSM3 ADA2 ADAM20 ADAM33 ADAMTS18 ADAMTS19 ADAMTS5 ADAMTSL2 ADCY8 ADCYAP1 ADGRA1 ADGRD2 ADGRE5 ADM ADORA2B AGBL4 AGMO AHR AKR1E2 ALDH1A2 ALDH1A3 ALDOC ALG10B ALK ALPK2 ANGPT4 ANGPTL1 ANK1 ANKRD24 ANKRD35 ANKRD53 ANXA1 APBA1 APOC1 ARC ARHGAP36 ARHGAP8 ARHGDIB ARRDC4 ASCL5 ATP2A3 ATP2B2 ATP8B3 B3GALNT1 B3GAT2 BDKRB2 BHLHE22 BNC1 BRINP2 BST2 BTN3A2 C14orf39 C1QTNF12 C1orf54 C20orf203 C5orf63 CA12 CACNA1I CACNA2D3 CALB1 CAPS2 CAV2 CCDC125 CCDC152 CCDC194 CCDC200 CCDC88B CD72 CD79A CDH12 CDH13 CDKN1A CDYL2 CEACAM21 CEBPZOS CES1 CFAP144 CFAP52 CFAP77 CHAC1 CHAD CHCHD2 CHL1 CHODL CHRNB4 CLCNKB CLDN11 CLDN3 CLSTN2 CMTM5 CNGB1 CNR1 CNTN1 CNTN2 CNTN3 CNTN6 CNTNAP4 COL13A1 COL16A1 COL23A1 COMT COMTD1 CPEB2 CPT1A CRHBP CRYZ CSGALNACT1 CTSF CTSZ CXCL5 CYP26B1 CYP2D6 CYSLTR2 DAW1 DDR2 DKK1 DMD DMGDH DNAH6 DNAH9 DNER DPP6 DPPA2 DRAM1 DRC4 DSCAML1 DYNLRB2 EBF1 EBF2 EBF3 ECHDC3 EDA2R EDN1 EIF1AY ELFN2 ELN ENPP2 ENPP5 EPHA8 ESAM ESPN FAM135B FAM241A FAM43A FAT2 FBLN2 FBP2 FBXO4 FEZF1 FGF18 FGF19 FGF5 FGFBP3 FGFR4 FLT1 FOSL1 FOXA3 FOXE1 FOXS1 FPGT-TNNI3K FRMPD2 FRRS1 FUT3 GALP GALR2 GAP43 GARIN5A GAS7 GATD3 GLDN GLRA2 GLT1D1 GLUD2 GNAT3 GOLGA6L10 GPR158 GPR20 GPR22 GPRIN2 GPX7 GRB7 GREM1 GREM2 GRIA1 GRIK2 GRM4 GRM6 GRPR GSTM1 GSTM4 H1-0 H1-1 H1-3 H2AJ H2BC3 H3C3 H4C16 H4C6 HAPLN2 HECW1 HES7 HLA-C HLA-DMB HLA-DOA HLA-DPA1 HLA-DPB1 HLA-DRB1 HNMT HOPX HPSE2 HRC HTR2C IAH1 IFIT3 IGSF21 IL18R1 INHBB INMT INSM2 IRAK1 IRX1 IRX2 ISL1 ISL2 ITGA3 JAK3 KATNAL2 KCNIP3 KCNJ2 KCNJ3 KCNK1 KCNS2 KDR KIRREL3 KLHDC7A KLHL1 KLRD1 L3MBTL1 LAMA4 LANCL3 LCN9 LDAF1 LDHA LHFPL1 LILRB3 LINGO3 LOC102724594 LONRF2 LRATD2 LRP1B LRRC25 LRRC61 LRRN4CL LSMEM2 LZTS1 MAP3K15 MAP3K19 MAP3K5 MAST4 MATK MEI1 MEIOSIN METTL27 MFAP5 MFSD2A MGAT4C MGLL MGMT MICA MMEL1 MNS1 MOXD1 MPDU1 MPP1 MRPL35 MTUS2 MUC19 MYO15A MYO15B MYO16 MYOM2 MYT1L NCCRP1 NDST3 NEFL NEFM NELL1 NGF NKAIN3 NLRP3 NPIPB2 NT5E OLFM3 OLIG1 ONECUT3 OR2W3 OSCAR OSR1 OTOG PACSIN1 PADI2 PADI3 PARM1 PCDH10 PCDH11Y PCDH8 PCDH9 PCDHA7 PCDHB15 PCDHB8 PCDHGA11 PCDHGA3 PCDHGA6 PCDHGA8 PCDHGB1 PCDHGB4 PCDHGB5 PCDHGB6 PCP4 PCSK9 PDE3A PDK4 PEX5L PFKFB4 PHACTR3 PHLDA1 PHLDA3 PIWIL2 PKDREJ PLA2G3 PLK2 PLPPR1 PLXNA4 PMAIP1 PNCK PNPO POLR2F POLR2J3 POTEF PPFIA4 PPIC PPP1R14A PPP1R1C PPP1R3G PRDM1 PRND PRPH2 PRRX1 PRRX2 PTCHD4 PTGER4 PTGES PTGR1 PTGS1 PTHLH PTPRN2 PTPRT PWP2 QNG1 QPCT RASD2 RASL11A RBM11 RBM20 RBM43 RDM1 RFESD RFTN2 RHOJ RIMBP2 RIPPLY3 RNASEL RNF135 RNF144B RTL1 RUNX1 S100A3 SCART1 SCG2 SCML4 SCN4B SCN9A SEMA3D SGCD SGK2 SHISA6 SIAH3 SLC15A4 SLC16A3 SLC17A6 SLC17A9 SLC25A43 SLC28A2 SLC2A14 SLC30A10 SLC30A3 SLC36A1 SLC47A1 SLC51B SLC6A17 SMOC2 SMPD3 SNTG2 SOHLH2 SOX15 SPATA18 SPHKAP SPOCK1 SPOCK3 SPP1 SPTLC3 SPX SRGAP2B SRY SSC4D SST STS SULT1A2 SYNDIG1L SYT4 SYT5 TACR3 TAFA5 TBC1D26 TBX6 TEK TES THRB THSD7B TIMP4 TINCR TLL2 TMEFF2 TMEM117 TMEM119 TMEM132D TMEM191B TMEM31 TMEM45A TMIGD2 TNFRSF10A TNFRSF1B TNNI1 TNNT1 TNXB TRARG1 TRIM58 TRIM6 TRPM4 TRPV4 TSHZ3 TSSK6 TTC34 TXNIP TYW3 ULBP1 UNC5CL USP43 VMO1 VWC2 VWC2L WDR93 WFDC2 WIPF3 WNT7A XYLT1 ZFP3 ZNF132 ZNF208 ZNF257 ZNF280A ZNF283 ZNF296 ZNF385B ZNF454 ZNF502 ZNF528 ZNF558 ZNF559 ZNF559-ZNF177 ZNF560 ZNF572 ZNF717 ZNF804A ZNF829 ZNF835

Column: 13229_2019_306_MOESM3_ESM.xlsx-I_cIN_IS_vs_UM-external_gene_name
Genes (376): ABCC6 ABCC9 ACCS ACP5 ADAMTS14 ADAMTS2 ADAMTS4 ADAMTSL1 ADCY2 ADM ADRA2A ADRA2B AGBL4 AGMO ALG10B ALPK3 ANKRD18B ANKRD24 ANKRD35 ANXA1 APOBEC3B APOBEC3G ARAP2 ARHGAP24 ARX ASIC2 ATOH1 ATP1A4 ATP23 ATP2C2 AURKA AXDND1 BACE2 BARX1 BGN BIRC3 BMP6 BNC1 C5orf63 C6orf132 C8orf34 CA4 CABCOCO1 CACNA2D3 CALCB CAPG CAPN9 CAVIN3 CCDC122 CCDC152 CCDC169 CCDC80 CCDC81 CCN1 CD109 CD274 CD74 CDH12 CDH13 CDYL2 CES1 CHAC1 CHCHD2 CHL1 CHRM3 CHRNA4 CLDN10 CLDN19 CLDN6 CMTM8 CNTN4 CNTN6 COL1A1 COL22A1 COMT CORIN CPA4 CPNE7 CRYZ CTSF CXCL5 CYP2S1 DBNDD1 DDX3Y DGKB DHDH DMKN DNAH9 DPP4 DPP6 DPP7 DRC4 DSCAM DSP DYNLRB2 EDN1 EDN3 EDNRB EEF1A2 EFCAB12 EFCC1 EHD2 ELF4 EMP1 ESAM FAM135B FAM174B FERD3L FGF1 FLT1 FOXA1 FOXA3 FOXD1 FOXE1 FRRS1L FUT1 FZD1 FZD10 GABRA3 GABRE GALR1 GAS2L2 GAS7 GASK1B GATD3 GHRH GLRA2 GNG8 GPR176 GPR22 GREM1 GRIN2A GRM6 GSTM1 GSTM4 GTF2H2 H1-1 H2BC3 H3C3 H4C6 HEY1 HFE HGF HLA-C HLA-F HLA-G HOPX HS3ST4 HTR2C IAH1 IFIT1 IFITM1 IKZF1 IL1A INSRR INSYN2B IRAK1 IRX1 IRX2 ITGA3 ITIH5 ITPKB KCND3 KCNJ10 KCNK1 KCNMB1 KCNS2 KDM5D KHDRBS2 KLHDC7A KLHL14 KLHL6 KRT18 L1TD1 LACC1 LCN9 LDB2 LGALS8 LGI3 LHFPL1 LILRB3 LRG1 LRRC61 MAFB MALRD1 MARVELD2 MBNL3 MECOM MEIS1 MGAM2 MICA MIMS2 MISP3 MMEL1 MMP7 MNS1 MRI1 MYH14 MYL4 NAAA NEB NEFL NEFM NGF NHS NIPAL4 NLGN4Y NLRP2 NMRAL1 NMU NOMO3 NOXA1 NPIPB2 NR2F1 NTS OPCML OR2I1 OSGIN1 OSR2 PAMR1 PCDH11X PCDH11Y PCDHGA11 PCDHGA3 PCDHGB5 PCDHGB6 PCDHGB7 PCP4 PCSK9 PDPN PDZRN3 PGM5 PHACTR3 PIEZO2 PLIN2 PLPP2 PMAIP1 POLR2J3 POMZP3 POTEE POTEF POU3F2 PPP1R14A PPP1R17 PPP1R1C PPP1R3C PROCR PRSS33 PTGR1 PTPRN2 PTPRT PWP2 QNG1 QPCT RAI2 RASA4 RASEF RBM43 RBMS3 REC8 RFX4 RGPD2 RGS4 RHOH RIMBP2 RNASEL RPS28 RPS4Y1 RTF2 RTL1 RWDD2B S100A10 SAMD3 SBK2 SCG5 SEC14L6 SEMA3G SEMA5B SERPINB9 SERPINE1 SERPINF2 SHC3 SHISA6 SIX1 SLC17A6 SLC25A43 SLC2A14 SLC30A3 SLIT1 SLIT3 SLITRK2 SMN2 SMPDL3B SOD3 SOHLH2 SOX1 SP6 SPATA18 SPINT2 SPOCK1 SPTLC3 SRGAP2B SSH3 STAC STIMATE-MUSTN1 SULF1 SUSD3 SVOPL SYNDIG1L TAFA5 TBL1Y TBX15 TCEAL2 TCEAL5 TCERG1L TEK TFAP2C TFF3 THNSL2 TMC5 TMEM151A TMEM191B TMEM200A TMEM229A TMSB4Y TNFSF15 TNNC1 TNNT1 TOGARAM2 TOR4A TPD52L1 TRAF1 TRIM4 TRIM9 TRPV3 TSHZ3 TSTD1 TTC34 TUBA1C TWIST1 TXLNB TYW3 UAP1L1 ULBP1 UNC13C USH1G USP9Y UTY VAMP5 VTN VWC2L VWDE WNT5A XRRA1 XYLT1 YBX2 ZFP3 ZFY ZNF185 ZNF208 ZNF257 ZNF385B ZNF439 ZNF454 ZNF502 ZNF528 ZNF536 ZNF558 ZNF559 ZNF559-ZNF177 ZNF578 ZNF648 ZNF717 ZNF829 ZNG1F ZXDA
